Paper: PMC2854213
Source: Rummagene, which extracts columns of genes from supplementary tables. Genes are given as human symbols even where the study used another organism, and not in the table's order.

Column: v1.xml-Table_1-HumanGene
Genes (17): ABCA4, APOB, APOE, CCR2, CFH, CP, CTSD, CX3CR1, EFEMP1, ELOVL4, GNAT2, MFRP, NR2E3, SAXO6, SOD1, SOD2, TIMP3
